Paper: PMC3021493
Gene lists read by software from the paper's tables and supplementary files (Rummagene). Names were converted to human gene symbols, whatever the organism studied; row order is not kept.

Column: v1.xml-Table_II-Cytokines
Genes (10): CCL2, CXCL10, CXCL9, IL15, IL2, IL4, IL5, IL6R, IL7, TNF
